Paper: PMC12199372
Source: Rummagene, which extracts columns of genes from supplementary tables. Genes are given as human symbols even where the study used another organism, and not in the table's order.

Column: ADVS-12-2417849-s001.docx-0-Gene; ADVS-12-2417849-s001.docx-5-Gene; ADVS-12-2417849-s001.docx-7-Gene
Genes (6): SPP1, KRT5, KRT19, EPCAM, CEACAM5, MMP14
